Source: Rummagene, which extracts columns of genes from supplementary tables. Genes are given as human symbols even where the study used another organism, and not in the table's order.

Genes (6): IDO1, KMO, HAAO, IDO2, AFMID, KYNU
Column: 41420_2026_3203_MOESM1_ESM.docx-1-Kynurenine_pathway

Genes (5): DDC, TPH1, ASMT, TPH2, AANAT
Column: 41420_2026_3203_MOESM1_ESM.docx-1-5-hydroxytryptamine_5-HT_pathways

Genes (8): HMGCS1, GAPDH, MVK, FDFT1, HMGCR, AR, FDPS, GGPS1
Column: 41420_2026_3203_MOESM1_ESM.docx-2-Antibody_Target

Genes (5): S100P, TMPRSS2, KLK2, GAPDH, HAAO
Column: 41420_2026_3203_MOESM1_ESM.docx-3-Gene_Name

Genes (13): CARM1, BMF, RELA, PTK2, UBE2I, PIAS2, NCOR2, PIAS4, SIN3A, SP1, HAAO, CYP51A1, GSK3B
Column: 41420_2026_3203_MOESM1_ESM.docx-5-ENSG

Genes (12): RELA, PIAS4, CARM1, SIN3A, GSK3B, HAAO, PTK2, SP1, BMF, UBE2I, NCOR2, PIAS2
Column: 41420_2026_3203_MOESM1_ESM.docx-5-Gene

Paper: PMC13503666
